Source: Rummagene, which extracts columns of genes from supplementary tables. Genes are given as human symbols even where the study used another organism, and not in the table's order.

Genes (43): AARS1, ADAMTS1, ADCYAP1, AGER, ATF3, ATF4, ATF5, C1QA, CDKN1A, CHI3L1, CLIC4, CX3CR1, DDIT3, DUSP1, EGR1, FCER1G, HAX1, HMOX1, IGFBP3, ITGAM, JUN, KCND2, KRT18, LGALS3, MMP12, MMP9, NEFH, NRGN, OPN3, PGLYRP1, PLAT, POU4F1, POU4F2, PRMT2, SERPINB9, SERPINF1, SOX11, SST, TAC1, TNFRSF12A, TRAIP, TYROBP, ZYX
Column: pone.0093258.s004.xlsx-Sheet1-Unnamed_2
Caption: to IPA, was for the “Cell Death and Survival” pathway, which involved 45 genes (**Table S4**)  List of DEGs belonging to cell death and survival after ONC.(XLSX)  Click here for additional data file

Paper: PMC3968129
